Source: Rummagene, which extracts columns of genes from supplementary tables. Genes are given as human symbols even where the study used another organism, and not in the table's order.

Genes (10): ATP5PF, F10, F11, F12, F2, F3, F5, F7, F8, F9
Column: main.nxml--no; main.nxml--Drivers; main.nxml--Driver
Caption: See **Table D.1**  Binary direct relation matrixF1F2F3F4F5F6F7F8F9F10F11F12F13F14

Paper: PMC8958777
